Source: Rummagene, which extracts columns of genes from supplementary tables. Genes are given as human symbols even where the study used another organism, and not in the table's order.

Genes (82): ADA, ADGRG1, ANGPT1, ANGPT2, ARG1, CA9, CCL13, CCL17, CCL19, CCL2, CCL20, CCL23, CCL3, CCL4, CCL7, CCL8, CD244, CD27, CD274, CD28, CD4, CD40, CD40LG, CD5, CD70, CD83, CD8A, CRTAM, CSF1, CX3CL1, CXCL1, CXCL10, CXCL11, CXCL12, CXCL13, CXCL5, CXCL8, CXCL9, DCN, EGF, FASLG, FGF2, GZMA, GZMB, GZMH, HGF, HMOX1, ICOSLG, IFNG, IL10, IL12RB1, IL13, IL15, IL18, IL2, IL33, IL4, IL5, IL6, IL7, KIR3DL1, KLRD1, LAG3, LAMP3, MMP12, MMP7, NCR1, NOS3, PDCD1, PDCD1LG2, PGF, PTN, TEK, TNF, TNFRSF12A, TNFRSF21, TNFRSF4, TNFRSF9, TNFSF10, TNFSF12, TNFSF14, VEGFA
Column: Table1.xlsx-Sheet1-Assay; Table2.xlsx-Sheet1-Assay; Table3.xlsx-Sheet1-Assay

Genes (60): ADAR, AZI2, CACTIN, CDC37, CNOT7, FADD, IFI27, IFIT1, IFITM1, IFITM2, IFITM3, IFNAR1, IFNAR2, IKBKE, IRAK1, IRF3, IRF7, ISG15, JAK1, LSM14A, MAVS, METTL3, MUL1, MX1, MYD88, NLRC5, OAS1, OAS2, OAS3, PTPN1, PTPN11, PTPN2, PTPN6, RBM47, RNF185, SAMHD1, SETD2, SHFL, SHMT2, SMPD1, SP100, STAT1, STAT2, STING1, TANK, TBK1, TBKBP1, TRAF3, TRIM41, TRIM56, TRIM6, TTLL12, TYK2, UBE2K, USP18, USP27X, WNT5A, YTHDF2, YTHDF3, ZBP1
Column: Table4.xlsx-IFN_signatures-Gene_Ontology_Biological_Process; Table4.xlsx-IFN_signatures-Unnamed_9

Genes (107): ACTG1, ACTR2, ACTR3, ADAMTS13, AIF1, ARG1, ASS1, BST2, CALCOCO2, CASP1, CCL14, CCL19, CCL2, CCL21, CCL3, CCL3L3, CCL4, CCL5, CD40, CD47, CD58, CD74, CDC37, CDC42, CDC42EP4, CIITA, CLDN1, CX3CL1, CXCL16, DAPK1, DAPK3, EDN1, EPRS1, FASLG, FLNB, GAPDH, GBP1, GBP2, GBP4, GBP5, GBP6, GCH1, GSN, HCK, HLA-DPA1, IFITM1, IFITM2, IFITM3, IFNGR1, IFNGR2, IL12RB1, IRF1, IRF8, JAK1, JAK2, KIF5B, KYNU, LGALS9, MED1, MEFV, MRC1, MYO1C, NLRC5, NR1H2, NR1H3, NUB1, PARP14, PARP9, PDE12, PPARG, PTPN2, RAB20, RAB43, RAB7B, RPL13A, RPS6KB1, SHFL, SIRPA, SLC11A1, SLC22A5, SLC26A6, SNCA, SP100, STAT1, STX4, STX8, STXBP1, STXBP2, STXBP3, STXBP4, SYNCRIP, TLR2, TLR3, TLR4, TNF, TP53, TRIM21, TXK, TYK2, VAMP3, VIM, VPS26B, WAS, WNT5A, XCL1, XCL2, ZYX
Column: Table4.xlsx-IFN_signatures-Unnamed_10

Genes (107): ACTG1, ACTR2, ACTR3, ADAMTS13, AIF1, ARG1, ASS1, BST2, CALCOCO2, CASP1, CCL14, CCL19, CCL2, CCL21, CCL3, CCL3L1, CCL4, CCL5, CD40, CD47, CD58, CD74, CDC37, CDC42, CDC42EP4, CIITA, CLDN1, CX3CL1, CXCL16, DAPK1, DAPK3, EDN1, EPRS1, FASLG, FLNB, GAPDH, GBP1, GBP2, GBP4, GBP5, GBP6, GCH1, GSN, HCK, HLA-DPA1, IFITM1, IFITM2, IFITM3, IFNGR1, IFNGR2, IL12RB1, IRF1, IRF8, JAK1, JAK2, KIF5B, KYNU, LGALS9, MED1, MEFV, MRC1, MYO1C, NLRC5, NR1H2, NR1H3, NUB1, PARP14, PARP9, PDE12, PPARG, PTPN2, RAB20, RAB43, RAB7B, RPL13A, RPS6KB1, SHFL, SIRPA, SLC11A1, SLC22A5, SLC26A6, SNCA, SP100, STAT1, STX4, STX8, STXBP1, STXBP2, STXBP3, STXBP4, SYNCRIP, TLR2, TLR3, TLR4, TNF, TP53, TRIM21, TXK, TYK2, VAMP3, VIM, VPS26B, WAS, WNT5A, XCL1, XCL2, ZYX
Column: Table4.xlsx-IFN_signatures-Unnamed_11

Paper: PMC12575357
